Paper: PMC10087846
Gene lists read by software from the paper's tables and supplementary files (Rummagene). Names were converted to human gene symbols, whatever the organism studied; row order is not kept.

Column: CYTO-103-12.nxml--Specificity
Caption: [14] (Table 1). With no pan B‐cell markers known in cattle, such as CD19, CD7**2**  Reagents used for optimized multicolour immunofluorescence panelIg(L)CD20CD21CD40CD71CD138CD14LIVE/DEAD
Genes (5): CD14, CD40, CR2, SDC1, TFRC
